Paper: PMC10631756
Source: Rummagene, which extracts columns of genes from supplementary tables. Genes are given as human symbols even where the study used another organism, and not in the table's order.

Column: 2317-6385-eins-21-eAO0405.nxml--Markers
Caption: fragments obtained with the QIAGEN OneStep RT-PCR Kit (Qiagen) using the primers described in **table 1**  Primer sequencesEmbryonicOCT4NANOGHematopoieticCD34CD45MesenchymalNESCD105ControlsACTBGAPDH
Genes (7): CD34, NES, GAPDH, NANOG, PTPRC, POU5F1, ACTB
